Source: Rummagene, which extracts columns of genes from supplementary tables. Genes are given as human symbols even where the study used another organism, and not in the table's order.

Genes (159): MPC1, LYRM2, CPQ, MILR1, MXD3, RAD23A, SHMT1, RPS15A, SNURF, XPNPEP1, HNRNPK, SRGN, SREK1, SACM1L, BAG5, RFXANK, PHF20, OAT, SMARCB1, GIPC1, MAP3K11, PPP1R8, DHX29, XRN2, YTHDF3, UBAC1, TLR6, CLEC7A, RAN, RNF146, EIF5, TUBA3D, ZRANB2, FAM120A, CUL4A, PNPLA6, GNG10, HACD4, ACADVL, RPL26L1, TBC1D2B, CWC15, GNB2, CCP110, LILRA5, NOL8, PDIA6, SAFB2, TSC22D2, U2SURP, MAP4K4, GTF2IRD2B, LCMT1, ELMOD3, ATP1A1, BABAM1, BOD1, AMY1A, APP, YME1L1, RFX1, CCT7, ZBTB2, FBXL5, GRB2, ATP6V0D1, CD53, SLC71A1, HP1BP3, HNRNPD, ETS1, ATP11B, TLE4, OTUB1, NIP7, ALDH2, CMTM7, CHD1L, SCNM1, MTA1, SLC67A1, HDAC6, MSL3, NOMO1, NRGN, PPP2R1A, LSM10, OGG1, DAPP1, LRRC8D, FXR1, HECA, RANBP1, TMEM14C, HINT3, PCYOX1L, TRIM41, RPL38, FUT4, VPS25, EXOC4, CRY1, PGAM4, MRPL38, ELOVL1, RAMAC, TAF12, ZNF83, ANXA2, ATP5PF, INO80C, UBA6, MMUT, CYSTM1, AP1G2, PTTG1, TUSC2, FTL, DHX9, LUC7L3, PCBD1, IL10RB, VOPP1, DIP2B, PIGC, WNK1, PGAM1, FRAT1, RBM6, GDI1, ADAM15, HERPUD1, SULT1A3, SRSF10, DCAF15, CTSC, ACSF2, PIGO, RBM4, SNRNP70, TTYH2, ZFYVE19, MORF4L2, TCHP, TUBB, DOP1B, ICA1, DGCR8, PLAUR, HNRNPDL, MAP3K14, ASAH1, TRAF3IP2, OTULINL, SRC, SNRPB, KIAA1143, PDCD4, MBIP
Column: pone.0167028.s003.xlsx-S3_Table-Unnamed_1
Caption: pathway genes. Correlation analysis of MAC with gene expression profile identified 213 associated transcripts (**S2 Table**)  Correlation analysis of maternal age at conception (MAC) and PBMC gene expression.MAC was associated with expression of 213 transcripts (FDR < 20%). nuIlID is a unique identifier for the probes used in the HumanHT-12 beadchip provided by Illumina. FDR is false discovery rate.(XLSX)  Click here for additional data file

Genes (35): FAM120A, DHX29, SNRNP70, HACD4, TLR6, HDAC6, RPL26L1, LSM10, PLAUR, CUL4A, VPS25, SREK1, GTF2IRD2B, ELOVL1, PCBD1, CMTM7, LCMT1, ZNF83, PCYOX1L, CPQ, NOL8, TMEM14C, MAP3K14, FRAT1, XRN2, CYSTM1, LILRA5, CWC15, ZRANB2, OAT, RPS15A, ATP6V0D1, TBC1D2B, SCNM1, CRY1
Column: pone.0167028.s004.xlsx-S4_Table-Unnamed_1
Caption: transcripts. The 648 PAC associated and 213 MAC associated transcripts included 46 common genes (**S3 Table**)  A total of 46 common transcripts were identified to be associated with both PAC and MAC.nuIlID is a unique identifier for the probes used in the HumanHT-12 beadchip provided by Illumina.(XLSX)  Click here for additional data file

Genes (488): FAM156B, MINDY3, H3-3A, HACD4, NOL8, PCCB, RPS9, RPL12, XRN2, EBPL, THRAP3, CLK1, HAGH, PPM1B, PSMB7, ZNF577, TULP4, CALU, RPS6KB1, APOBR, RO60, HNRNPH1, HEBP1, FRAT1, LCMT1, JADE1, IL11RA, RSRP1, PSMB9, POLD4, MTMR9, SPSB2, RAB24, MR1, UBE3A, SNRPB2, PARK7, UBP1, SNRPA1, POLR1H, MRPL23, PLAUR, ELOVL1, HPS6, TMEM267, PRP4K, BCLAF1, WDR33, PCBP1, SLTM, ZNF83, RPS19BP1, KANSL3, EMILIN2, FCGR2B, LPP, CZIB, ATOSA, ERGIC3, PQBP1, DPP3, RECK, CDK5, MRPL53, DAP, RBM10, NDUFS7, PSMB5, DGKQ, FEM1A, LMOD3, CCDC14, LRRFIP1, LRR1, TMEM17, UQCC2, PRPSAP2, SS18L1, LAMTOR2, ZNF383, BLZF1, MCMDC2, TMEM203, METTL25B, ATP6V0D1, ATP5MG, FPR1, TMEM115, TNFSF13B, SIRPA, EMC8, PNPT1, PILRA, ATP6V1F, HSD17B10, KYNU, TAPBPL, MRPS34, ABCC10, ELOF1, BORCS7, FAM120A, ENSA, ECH1, GMDS, ZRANB2, CUL4A, PIGA, RALGAPA1, LCOR, NSUN6, SLU7, GAPDH, SAFB2, PSMA6, CNOT10, UQCRQ, CLEC10A, HLA-E, XRCC2, PLP2, ETFB, SRP14, USP16, HECTD1, FKBP14, PYCARD, NOPCHAP1, BCDIN3D, ORMDL1, PARP6, DHX29, PABIR2, C2orf69, OGT, OAS1, CLTA, GOLGA8B, SBDS, PFDN1, PRMT1, METTL21A, ZNF573, PAN3, LSM10, CFAP36, DYRK2, TCTA, ODF2L, PCBD1, TYROBP, LRRC41, RSAD1, PSMA1, CCNK, TTI2, HSD17B7, RPL27, FCGR3A, CHMP3, NCF4, ZNF14, MBD4, USP48, RBM17, ABHD16A, POLR1E, RILPL2, DCTN3, DNAJB14, TLR6, TBPL1, NHP2, ANO8, NPHP3, RPS21, FBXW7, CASP2, PRDM8, DEXI, GPBP1, CAT, PAGR1, MRPL21, CMTM3, YRDC, SNRNP70, ZNF69, SPEN, REV1, QRFPR, RPL9, BAG5, NDUFA7, DHRS4, CRYZL1, PGM1, MTRF1L, RAP1GDS1, VCPKMT, IFRD2, GPBP1L1, MAP3K1, DHRS4L2, HDAC6, GBGT1, LYRM4, CENPB, CDC123, RPS15A, OCIAD1, RAB34, GK, NSMCE4A, PEDS1-UBE2V1, CHCHD5, ATP2B1, PLCB2, ATP9A, MTSS1, PTGES2, CABIN1, LSS, LRBA, TCP11L1, TBC1D2B, TMEM86B, ZNF558, HAUS4, SEC14L1, PAG1, FADD, MRPS12, ZBTB4, NEU1, LACTB, LGALS1, CDA, HMGB1, MED19, CDK5RAP3, SNRPC, H4C12, NFKBIZ, SLF2, PCYOX1L, CPQ, VPS25, EIF2AK3, PMVK, E2F6, COMMD5, NAIF1, EXO5, ENOSF1, HSPA6, CAPRIN1, PUM3, CKLF, CD86, ATP6V1E1, MEA1, POLR2D, PABPC1, CSNK2B, PNISR, PNN, MPDU1, DEF8, POFUT1, SAR1A, PHF21A, KEAP1, HECTD3, EMC6, GABARAPL2, PPHLN1, TP53INP1, RTCB, GNAS, ZNF483, EMC7, DDX51, HDDC3, GEMIN6, P2RY13, VMA21, NDUFB6, ELP5, NAAA, NAGPA, MBTD1, ZNF318, ZMAT5, FOXJ3, ELOB, ZNF439, ASS1, NDUFA2, CYSTM1, PTPMT1, COA8, SNU13, SSR2, GTF2IRD2B, TARDBP, TDP1, POP7, ARHGEF7, TARBP2, HADHA, PSMB6, FKBP1A, ALKBH7, MRPL11, CCNH, APRT, EID2B, DESI1, RASGRP4, CRY1, MAGT1, PRKAB2, MRPS23, ELOC, GOLGA3, PSMD4, ZNF682, SCNM1, FCAR, SEC13, NGLY1, ACO2, THEMIS2, ZNHIT1, DPM3, TSPAN31, GSTO1, BBS2, DENND4B, UQCR10, BANF1, BTAF1, COX5B, MAPKAPK5, PLEKHB2, UQCC4, HYPK, MYG1, FIBP, PGGHG, UBB, COX14, IFI30, MRPS18A, DGUOK, CLPP, MRRF, RER1, CRK, ZDHHC7, ZNF700, NDUFA11, DDX39B, ANGEL2, UQCC5, HARS2, PPIE, BSDC1, HNRNPA2B1, DMC1, CHMP2A, MAP3K14, CREBBP, AIMP2, WWP1, ZNHIT3, ADRM1, COX8A, ZNF26, ZNF548, OSBPL2, YBEY, BCKDK, TAX1BP3, CSE1L, TEFM, H2BC12, SDHC, PDK3, MRPL14, OAT, SRRM2, PLIN2, TK2, KANSL1, ANKRD30B, LILRA5, SEMA3E, SDHB, ZNF549, ALPP, DDX17, BCL2L13, MACF1, UPF2, SMARCA2, AKR7A3, ASB1, FASTKD3, SIVA1, NUBP1, BCKDHA, SREK1, TTC14, RGS10, FCGR2A, TAF1C, CCDC59, SKIC3, MRPS7, RITA1, INTS14, SERPINB8, KIAA0513, RNPC3, YTHDC1, ZNF394, HIVEP3, CAPRIN2, ANXA11, KDM5B, CATSPER2, ANKDD1A, ADD3, MRPS11, DTWD2, ECI1, RPL26L1, ZSWIM4, DGKD, PSMB8, C1orf122, KLHL28, NLRP8, ZNF493, CWC15, TTC3, TXN, GRIPAP1, NAA38, HYKK, RABGGTB, SERF2, MAP3K3, NSDHL, RDH11, MIDEAS, POMT2, ALG13, ERAP2, SRI, COPE, SCAND1, UFC1, CIAO2B, SKP1, RPS11, CMTM7, MRPL33, RELA, TRIM33, MTAP, ATP5MJ, RAP1B, RERE, CARD16, ABCF2, PRDX5, PRDX2, ZNF84, TMEM14C, BID, DGKA, MTRF1, DENND1A, ARL16, DUSP19
Column: pone.0167028.s002.xlsx-Sheet1-Unnamed_1
Caption: in which the level of gene expression correlated with PAC (FDR < 20%) (See **S1 Table**)  Correlation analysis of paternal age at conception (PAC) and PBMC gene expression.PAC was associated with expression of 648 transcripts (FDR < 20%). nuIlID is a unique identifier for the probes used in the HumanHT-12 beadchip provided by Illumina. FDR is false discovery rate.(XLSX)  Click here for additional data file

Genes (17): COX8A, NDUFB6, NDUFA7, CAT, PRDX5, ATP5MG, COX5B, NDUFS7, SDHC, PARK7, HSD17B10, NDUFA2, SDHB, UQCRQ, UQCR10, NDUFA11, ACO2
Column: pone.0167028.s007.xlsx-S7_Table-Unnamed_1
Caption: dysfunction pathway and compared their correlation coefficients and significances separately in men and women (**S6 Table**)  Gender-specific comparison of the correlations between PAC and gene expression in the Mitochondrial dysfunction pathway transcripts identified in analysis carried out with total population.nuIlID is a unique identifier for the probes used in the HumanHT-12 beadchip provided by Illumina. FDR is false discovery rate.(XLSX)  Click here for additional data file

Paper: PMC5120832
